Paper: PMC9235522
Gene lists read by software from the paper's tables and supplementary files (Rummagene). Names were converted to human gene symbols, whatever the organism studied; row order is not kept.

Column: nihms-1817485.nxml--Unnamed_0
Caption: exposure in the first trimester, second trimester, and first month, respectively (FDR < 0.10) (**Table 3**)  Top Genes for PM2.5 Exposure in CANDLEGene Symbol*ANKRD49RGPD5CLDND1ZNF586PRPF6CLDN15SLC15A3SRSF11RWDD3TUT4ZNF514TRNAU1APTIGD1ANKRD10EIF3DGABRESTX16CD2BP2DIABLOUVSSARPL21STAG3WSB1MRFAP1MT-CYBMT-ND3ZNF83CAPZBH3–3ASRRM2UNKLPCMTD2CCDC28ATHOC7
Genes (32): ANKRD10, ANKRD49, CAPZB, CCDC28A, CD2BP2, CLDN15, CLDND1, DIABLO, EIF3D, GABRE, H3-3A, MRFAP1, PCMTD2, PRPF6, RGPD5, RPL21, RWDD3, SLC15A3, SRRM2, SRSF11, STAG3, STX16, THOC7, TIGD1, TRNAU1AP, TUT4, UNKL, UVSSA, WSB1, ZNF514, ZNF586, ZNF83

Column: nihms-1817485.nxml--Unnamed_1
Genes (33): ANKRD10, ANKRD49, CAPZB, CCDC28A, CD2BP2, CLDN15, CLDND1, DIABLO, EIF3D, GABRE, MRFAP1, MT-CYB, MT-ND3, PCMTD2, PRPF6, RGPD5, RPL21, RWDD3, SLC15A3, SRRM2, SRSF11, STAG3, STX16, THOC7, TIGD1, TRNAU1AP, TUT4, UNKL, UVSSA, WSB1, ZNF514, ZNF586, ZNF83

Column: NIHMS1817485-supplement-1.docx-3-Supplemental_Table_4_Sex-specific_Associations_of_PM2_5_with_Gene_Expression_for_Significant_Genes_Found_in_CANDLE_and_GAPPS_1
Caption: of the analytic population were similar to characteristics of participants in the respective cohorts (**Supplemental Table 1**)
Genes (33): ANKRD10, ANKRD49, CAPZB, CCDC28A, CD2BP2, CLDN15, CLDND1, DDHD1, DIABLO, EIF3D, GABRE, H3-3A, MRFAP1, PCMTD2, PRPF6, RGPD5, RPL21, RWDD3, SLC15A3, SRRM2, SRSF11, STAG3, STX16, THOC7, TIGD1, TRNAU1AP, TUT4, UNKL, UVSSA, WSB1, ZNF514, ZNF586, ZNF83

Column: NIHMS1817485-supplement-1.docx-3-Supplemental_Table_4_Sex-specific_Associations_of_PM2_5_with_Gene_Expression_for_Significant_Genes_Found_in_CANDLE_and_GAPPS_2
Caption: of the analytic population were similar to characteristics of participants in the respective cohorts (**Supplemental Table 1**)
Genes (35): ANKRD10, ANKRD49, CAPZB, CCDC28A, CD2BP2, CLDN15, CLDND1, DDHD1, DIABLO, EIF3D, GABRE, H3-3A, MRFAP1, MT-CYB, MT-ND3, PCMTD2, PRPF6, RGPD5, RPL21, RWDD3, SLC15A3, SRRM2, SRSF11, STAG3, STX16, THOC7, TIGD1, TRNAU1AP, TUT4, UNKL, UVSSA, WSB1, ZNF514, ZNF586, ZNF83
